Paper: PMC7093526
Gene lists read by software from the paper's tables and supplementary files (Rummagene). Names were converted to human gene symbols, whatever the organism studied; row order is not kept.

Column: 41598_2020_62139_MOESM1_ESM.doc-1-Symbol
Caption: may provide a niche for maintaining F. nucleatum viability outside the anaerobic chamber (Fig. **1**)  Supplementary Information
Genes (137): HSPA8, GCN1, CA9, PRKCA, PEA15, SRSF7, FZD5, DHRS2, SLC7A1, MKI67, CCNB1, AP2B1, TNFRSF10B, RAB6B, E2F5, GPR39, XRCC6, EXT1, MCM6, IER3, ITGA3, BUB1, GRB7, LRPAP1, SFPQ, BBC3, ADGRG6, BIRC5, F2R, TRAM1, TNFRSF10A, AK1, CRAT, HSPB1, CDC20, SEPTIN9, BAG1, CDC42, INSR, RAC2, GDF15, AURKA, VEGFA, LAMB1, SHB, NR1D1, PHB1, PLCB1, IGF2R, MAPK12, ARHGEF5, EZR, MAPK8, CCT5, FOS, RHOB, CHPT1, SFN, BRCA2, TGFBR3, TOB1, RHOD, PRNP, ERCC3, FBP1, PRKCD, RAC1, ATM, DHCR7, JUN, CDC25A, ABCG2, IFNGR1, PAK1, PIK3CG, RALBP1, CDKN1A, LCN2, TRADD, COX6C, RRM2, PPARG, CTNNB1, B2M, ETV6, NDRG1, NFKB2, MAD2L1, IP6K2, EGLN1, CUL1, PRKCZ, SEMA4D, MCM2, ETV3, CCND3, LITAF, IDUA, PCNA, TNK2, RBL2, TRIP13, EZH2, SERPINH1, MYC, CDKN2D, GBE1, TBX3, FOSL2, NR4A1, CAPNS1, SLC20A1, LAMP2, BCL2L1, ANPEP, HYAL1, TNFRSF1A, M6PR, PLK2, TFRC, MYCN, GNAZ, HMBS, TP53, CNBP, STAT2, CTPS1, CD44, RPN2, GTF2I, EIF5, CDK13, MDM2, COX7A2, AKAP1, ICAM1, FZD9
